Gene lists read by software from the paper's tables and supplementary files (Rummagene). Names were converted to human gene symbols, whatever the organism studied; row order is not kept.

Genes (64): CCL3, SGPP2, CCL18, STAT5A, IL1R1, CD40LG, CCR2, CCL8, IRF4, IL18, PDCD1, CD80, CXCL11, CTLA4, CD40, CXCL9, ICOS, FBLN7, CCL17, IL10, CD200, TRAF6, CD86, CD38, HLA-DRA, ITGAD, SELL, CD5, IGSF6, CD19, ICAM3, CCL19, CCL2, CXCR3, IL15, CCL5, TIGIT, CCR7, CCL20, LTA, TBX21, CCL22, SDC1, CCR4, IL2, CXCL10, ITGAL, SH2D1A, CCR5, PRF1, GNLY, CCL21, CD8A, CCL4, MADCAM1, CD68, IL1R2, ITGA4, IL12B, CSF2, CXCL13, IL2RA, CD4, CD28
Column: fimmu-07-00407.nxml--Name_of_the_gene
Caption: specialized in the extravasation of circulating immune cells, and the secretion of chemokines (CCL19, CCL**2**)  Expression of genes associated with TLS presence in human cancersCCL2CCL3CCL4CCL5CCL8CCL17CCL18CCL19CCL20CCL21CCL22CCR2CCR4CCR5CCR7CD3eCD4CD5CD8ACD19CD20CD28CD38CD40CD40LCD62LCD68CD80CD86CD200CSF2CTLA-4CXCL9CXCL10CXCL11CXCL13CXCR3FasLGFBLN7GF11GNLYHLA-DRAICAM-3ICOSIFN-γIGSF6IL1R1IL1R2IL-2IL2RAIL-10IL-12BIL-15IL-16IL-18IRF4ITGALITGADITGA4LTAMADCAM1PDCD1PRF1SDC1SGPP2SH2D1ASTAT5ATBX21TIGITTNF-αTRAF6VCAM-1

Paper: PMC5046074
